Paper: PMC6224408
Source: Rummagene, which extracts columns of genes from supplementary tables. Genes are given as human symbols even where the study used another organism, and not in the table's order.

Column: 41598_2018_34964_MOESM3_ESM.xlsx-DNA_replication-Unnamed_7
Caption: proteins RAD54 and RAD5135 show decreased abundance in the cell cycle-arrested transcriptome (Supplementary File **S2**)  Supplementary file S2
Genes (29): ORC1, WRN, RFC4, ZDHHC2, MCM7, RPA1, DNA2, MCM3, ORC5, DNAJB6, MCM4, RFC3, MCM2, NEK4, MCM9, SPO11, TOP3A, SASS6, ORC2, MCM6, RFC2, HMGB4, RFC5, MCM8, SSB, DUT, MCM5, RFC1, RPA3

Column: 41598_2018_34964_MOESM3_ESM.xlsx-DNA_replication-Unnamed_15
Caption: proteins RAD54 and RAD5135 show decreased abundance in the cell cycle-arrested transcriptome (Supplementary File **S2**)  Supplementary file S2
Genes (19): WRN, SASS6, ZDHHC2, MCM4, TOP3A, ORC2, ORC1, MCM5, RFC4, DUT, RFC3, MCM6, DNAJB6, RFC2, RPA1, MCM8, NEK4, MCM3, MCM7
